Paper: PMC10239936
Gene lists read by software from the paper's tables and supplementary files (Rummagene). Names were converted to human gene symbols, whatever the organism studied; row order is not kept.

Column: fcvm-10-1089312.pdf-3-Degree; fcvm-10-1089312.pdf-3-Closeness
Genes (10): PTGS2, HIF1A, CXCL8, ESR1, IL6, BRCA1, MYC, IGF1R, CDKN1A, CREB1

Column: fcvm-10-1089312.pdf-3-EPC
Genes (10): MAPK14, CDKN1A, IGF1R, BRCA1, IL6, PTGS2, ESR1, HIF1A, MYC, CXCL8

Column: fcvm-10-1089312.pdf-3-MNC
Genes (10): CCNA2, CDKN1A, PTGS2, IL6, CXCL8, IGF1R, BRCA1, HIF1A, MYC, ESR1

Column: fcvm-10-1089312.pdf-3-Radiality
Genes (10): MAPK14, ESR1, IL6, IGF1R, PTGS2, CREB1, CDKN1A, CXCL8, MYC, HIF1A
